Paper: PMC9356138
Gene lists read by software from the paper's tables and supplementary files (Rummagene). Names were converted to human gene symbols, whatever the organism studied; row order is not kept.

Column: 41467_2022_32101_MOESM4_ESM.xlsx-RNA-sequencing_analysis_of_lipi-hgnc_symbol
Caption: Fig. 7a, b. In both cell lines, several FAO-related genes, including CRAT, PPARA, ACOT8, HSD**1**  Supplementary Data 1
Genes (52): AADAT ACAA2 ACADVL ACOT8 ACOX1 ACSL4 ACSM3 ACSS1 ADSL ALAD ALDH1A1 ALDH3A2 APEX1 AUH BCKDHB BLVRA BMPR1B CRAT CYP1A1 DECR1 DHCR24 DLD ELOVL5 ERP29 ETFDH FASN GLUL GPD1 GPD2 GSTZ1 HCCS HSD17B10 HSDL2 LGALS1 MDH2 ME1 MGLL NCAPH2 NSDHL NTHL1 PDHB PPARA PTPRG PTS RDH11 SDHA SERINC1 SUCLA2 SUCLG2 TP53INP2 UGDH UROD
